Paper: PMC10349069
Source: Rummagene, which extracts columns of genes from supplementary tables. Genes are given as human symbols even where the study used another organism, and not in the table's order.

Column: 41419_2023_Article_5946.pdf-4-Gene_symbol
Genes (50): ADAR, ARHGEF7, CHMP7, CNOT9, COL1A1, COPS4, CRKL, CTNNA1, DLG5, EFR3A, EGFR, ERBB2, ERBB3, ESRRA, FOSL1, GRHL2, GRK2, HGS, HSPA13, ILK, ITGA3, KIF18A, KIF22, KLF5, LEMD2, MAEA, MYRF, NCKAP1, PCNX3, PPP1R12A, PPP6R3, PSMB5, PSMB7, PSMD14, PXN, RELA, SOCS3, STAMBP, STT3A, TP63, TUBB4B, UBA5, UBE2H, UBR4, VPS4B, VPS52, WASL, WDR26, YPEL5, ZBTB17

Column: 41419_2023_Article_5946.pdf-5-Unnamed_1
Genes (51): ACACA, ACTG1, ALG5, ANLN, ARF1, ARHGAP29, BIRC6, BUB1B, CCNE1, CDK2, CRK, DDX3X, DERL1, DYNC1LI2, DYNLRB1, EIF1AX, GRB2, HSP90B1, ITGB1, KANSL3, KIF2C, LIMS1, MARK2, MOB4, NUP58, PARD6B, PIP5K1A, PKN2, PPP1R7, PPP2R1A, PTPN23, RAC1, RBM10, RHEB, SARS1, SKA1, SLC33A1, SNRNP70, SNRPB2, SON, STRIP1, STX4, STXBP3, TEAD1, UBA1, UBA6, UFC1, UFL1, UFM1, VPS4A, WTAP

Column: 41419_2023_Article_5946.pdf-7-Unnamed_0
Genes (51): ALG14, CCDC51, CDK12, CENPE, CHMP3, CLTC, COPG1, COPZ1, CSNK2B, DBF4, DDX27, ESF1, FAAP20, FASN, H2AZ1, H2BC11, HECTD1, HIKESHI, HNF1A, JUNB, KCMF1, KDM2A, METAP1, MPRIP, MZF1, NIP7, NUP160, ODR4, PAX8, PGBD2, POT1, PPM1D, PPP1CA, PRPF31, RANBP2, RPAP3, SBDS, SF3B2, SF3B6, SLC35B2, SLC39A10, SRP14, TGIF1, TINF2, TRAF2, TRIP13, TRRAP, UPF3A, WBP11, YJU2B, ZNF407

Column: 41419_2023_Article_5946.pdf-8-Unnamed_0
Genes (51): ACD, AFG2B, ATP1B3, BRIP1, C8orf33, CDAN1, CENPO, COMMD8, COX20, CYC1, DCLRE1B, DDX51, DHODH, DNAJC9, DPAGT1, DROSHA, EIF2AK4, EIF6, EP300, EXOC8, EZH2, FANCA, FANCI, FANCL, FNTA, GCSH, HEATR1, MAU2, MDM2, MDM4, NAMPT, NIPBL, PAGR1, PAXIP1, PFN1, POLR3K, RBM39, RPL22L1, SDHA, SINHCAF, STK11, TAF4, TTF2, UBE2D3, USP7, VMA22, WDR74, WDR75, WRN, YARS2, ZFR

Column: 41419_2023_Article_5946.pdf-10-Unnamed_0
Genes (51): AAMP, ACTR6, ACTR8, ADAR, ALG2, CDIN1, CENPP, CINP, COA6, COPS4, COX6C, DLD, EEF2KMT, ERBB3, EXOC4, GTF2F1, H2AC20, H2AC4, IKZF1, ISG20L2, KNTC1, LARP4, LAS1L, LEMD2, LIAS, LSG1, NOL9, NOP9, NUP58, PCBP1, PDAP1, PEDS1, PET117, PSMB5, PSMB7, PSMD14, RAD1, RBSN, RNASEH2A, RPL27A, RPL8, RPS3, RPS5, SMC3, SOX9, TIMELESS, TRIM28, TROAP, UBA6, WWTR1, ZWILCH

Column: 41419_2023_Article_5946.pdf-11-Unnamed_1
Genes (51): ALG11, ASIC1, ASPM, BIRC6, CAND1, CHMP7, COPB2, CWC25, DDX20, EAF1, ELAVL1, FBXO42, FCHO2, FOXM1, HSP90B1, ILK, INTS13, INTS15, INTS2, KCTD10, KRT18, MED21, MED8, MYO1H, ODR4, PAX3, PDZK1, PMPCA, POLR2E, PPP1R12A, PPRC1, PRR13, PSMA6, PSMD13, RBM5, RNH1, SCYL1, SEC13, SNUPN, SOX10, SRSF10, SYMPK, TEAD1, TFIP11, TP53, TUBA1B, TUBGCP4, UBR4, USP14, WDR73, WTAP

Column: 41419_2023_Article_5946.pdf-13-Unnamed_0
Genes (50): BORA, CCT3, CDK2, COPS3, COPZ1, CRKL, CWC22, DYNLRB1, ECT2, ERBB2, FASN, FDX2, GLMN, GMNN, GOSR2, HECTD1, IER3IP1, ITGAV, KCMF1, LSM8, LUC7L2, MAEA, MCRS1, NAA50, NAPG, NCBP1, NUP62, PDCL3, PPP1CA, PRDX1, PSMC4, PSMD8, PXN, RACGAP1, RAN, RANBP2, SFSWAP, SGO1, SKA3, SMU1, SRP54, STXBP3, TLN1, TOE1, TRAPPC3, UBA5, UFC1, UFM1, UPF1, ZC3H13

Column: 41419_2023_Article_5946.pdf-15-Gene_symbol
Genes (51): ADAR, ANAPC4, APLF, APLP1, ARL14EP, BCCIP, BIRC5, BOP1, BUB1B, C10orf120, CENPT, EGFR, FSCN1, FUBP1, HAUS1, HHLA1, INHA, INTS7, LRATD1, MAD2L1, MDM4, MGST3, MRPL34, MTDH, MTUS2, OR11H6, PGS1, PLK4, PSCA, PSMD6, RAPGEF1, RCAN2, RPF1, RPL38, RPN2, RPS15A, RPS21, SART3, SMC1A, SPC25, SST, TARS2, TP53AIP1, TSG101, UBA1, UBC, UBE2L3, USPL1, VPS28, ZNF318, ZNF79

Column: 41419_2023_Article_5946.pdf-16-Unnamed_0
Genes (45): AAMP, ACOT8, AHSP, ATP6V1B2, BUB1B, C12orf43, C6orf62, CCHCR1, CDC27, CDK1, CEMIP, CHMP2B, DENND4B, EIF3H, FBXO38, FOXM1, FSCN3, GLIPR1, INTS10, JPT1, KRT9, LPAR6, MAU2, MDM2, MSH5, MZB1, NAA50, NOP2, OR5M10, OTULIN, PCNP, PPP1R12A, RAE1, RCC1, RPS16, SKIC8, TMEM140, TMEM225, TTLL11, UBA1, UBL5, VPS36, WDR43, ZNF207, ZNF318
